Source: Rummagene, which extracts columns of genes from supplementary tables. Genes are given as human symbols even where the study used another organism, and not in the table's order.

Genes (6): GAPDH TLR7 TRIM25 TAP2 IL6 CD4
Column: ijms-17-01990.nxml--Gene_Symbol
Caption: were synthesized by Beijing Genomics Institute (Beijing, China), and the sequences are listed in **Table 2**  Primers used for RT-qPCR analysisIL-1βIL-6CD8αCD4MxTRIM25TAP2TLR7GAPDH

Paper: PMC5187790
